Source: Rummagene, which extracts columns of genes from supplementary tables. Genes are given as human symbols even where the study used another organism, and not in the table's order.

Genes (19): AHI1, B9D1, CC2D2A, CELSR2, CEP290, CPLANE1, CSPP1, INPP5E, KIAA0586, KIAA0753, KIF7, MKS1, NPHP1, OFD1, RPGRIP1L, TMEM212, TMEM231, TMEM237, TMEM67
Column: v1.xml-TABLE_2-Gene

Paper: PMC9117497
